Paper: PMC4966659
Source: Rummagene, which extracts columns of genes from supplementary tables. Genes are given as human symbols even where the study used another organism, and not in the table's order.

Column: npjgenmed20166-s4.xls-trait_mf_fdr0_5_all_out-Unnamed_4
Caption: Click here for additional data file
Genes (122): CHL1, LRP1B, FFAR4, EHBP1, ZNF512, NRG1, SVIP, ZNF483, ATP2B1, GSDMA, CTNND2, CPAMD8, GLIS3, UNC13A, TNXB, ZNF292, GALNT13, C12orf43, CDKN2A, APOM, MAST4, SLC22A12, NAA25, BICD1, COBLL1, LMAN2L, STAT2, C1orf141, SNRPN, CCK, PEX5L, PTPN11, ELMO1, HNF1A, ADGRL3, HLA-DRA, NR3C2, UTP20, PRKCB, BTNL2, NCAM1, MMEL1, C3, FADS2, SRPRB, CSK, FCRL3, FADS1, CPEB1, CNTN4, LACC1, CLEC16A, BLTP1, GALNT2, ZNF827, CAV1, EFCAB11, CDH4, CDK2, DOCK7, FTO, REV3L, ABCA7, ATP2B2, PSORS1C1, PCLO, NALF1, MYRF, BOLL, BBX, ABHD12, DNAH2, ELOVL2, FSHR, RELN, MICB, BCO1, H1-6, NOTCH4, PREX1, MICA, ZBTB46, TMEM258, RNF146, VPS13C, LMX1A, CBS, ERBB3, CGNL1, STK32B, CYP1A2, SLC15A4, ACTA2, CCDC170, BAK1, DNAJC27, CTSH, CCHCR1, ADCY5, EPHA10, TSBP1, ADAMTS14, NCKAP5, CMTM8, AK8, EDIL3, ABCC4, LUZP2, HLA-DQA1, ST6GALNAC3, RORA, TRHDE, EFR3B, VAV2, ATP13A2, CLEC2D, MEIS1, TP63, ELSPBP1, PTPRN2, ATM, SHBG

Column: npjgenmed20166-s4.xls-trait_mf_fdr0_5_all_out-Unnamed_5
Caption: Click here for additional data file
Genes (76): VAV2, TNXB, APOM, BTNL2, BCO1, CCHCR1, CPEB1, STK32B, FADS1, PRKCB, LMX1A, BCAS3, PTCH1, HIKESHI, TFPI, FADS2, CMTM8, ERBB3, PISD, KCNC4, SHBG, FCRL3, TBX15, GSDMA, NID1, MAST4, POLR1H, ZNF292, TMPRSS6, TSEN15, BICD1, ZNF827, NALF1, RNF146, ADAMTS14, CDH4, MICB, DNAJC27, EHBP1, SLC22A12, SUPT3H, LACC1, MERTK, SLC39A11, ATP2B2, PCLO, ABHD12, MMEL1, SLC15A4, HLA-DQA1, NOTCH4, COL5A1, NAA25, LMAN2L, H1-6, TSBP1, SPTA1, MYRF, EPHA10, ZNF490, CACNB2, TNR, CLEC2D, ATM, HLA-DRA, CLEC16A, CR1, EFR3B, CTNND2, NYNRIN, PSORS1C1, CDK2, PRKG1, ABCB11, HNF1A, CPAMD8

Column: npjgenmed20166-s5.xls-trait_bp_fdr0_5_all_out-Unnamed_5
Caption: Click here for additional data file
Genes (110): GLT6D1, SPRED2, CDK6, ZNF577, RNF213, MMEL1, DNAJC6, ZNF341, SHBG, PKDCC, C12orf43, CTNND2, AKR1B15, PAQR5, ZKSCAN3, VPS13C, BICD1, AGBL1, CHRNB4, AK8, LCE3E, TYK2, GCDH, TCHHL1, CD226, HNF1A, SP110, CACNA2D1, BTNL2, ZNF512, ZNF483, NOTCH4, WDPCP, CAST, TCF7L2, STAT3, POLR1H, NAA25, ATP2B1, LRP2, CD36, UPP2, LIPC, TSBP1, SLC22A2, UMOD, TCHH, PIK3C2A, APOM, ELSPBP1, KIF16B, POLG, ZFHX3, CPAMD8, CR1L, ALPK1, MCM8, ADCY3, HLA-DRA, CDH13, MAD1L1, TP63, SIAE, G6PC2, TNXB, PIEZO2, ATP8B1, PRIM1, PRKCB, FADS2, PTPRJ, THADA, SLC15A4, ACADL, PTPN11, MEIS1, PTPRN2, ELOVL2, NAB2, MAST4, ITGAX, VAV2, MICA, ST6GALNAC3, GIT1, NCKAP5, MICB, ATXN7L2, LAMP3, MSH5, SORCS2, H1-6, RORA, SUPT3H, HLA-DQA1, GPR65, CACNA1C, ERAP1, RNF146, AIRE, DNAJC27, HMGCR, PSORS1C1, CLEC2D, FAM13A, BLK, CCHCR1, ZNF490, LMAN2L, STAT2

Column: npjgenmed20166-s5.xls-trait_bp_fdr0_5_all_out-Unnamed_6
Caption: Click here for additional data file
Genes (91): POLR2A, MSH5, PIK3C2A, PIEZO2, DGKH, DNAH12, AKR1B15, MICB, STAT3, ABCB11, ERAP1, ZKSCAN3, VPS13C, CCDC91, LMAN2L, SORCS2, PLA2G6, ABHD12, VAV2, ITGAM, SUPT3H, AIRE, PSORS1C1, PLCE1, CHRNB4, CD226, NCKAP5, NOTCH4, DSCAM, ZFHX3, PEX5L, GIT1, NYNRIN, LIPC, MAST4, CDK6, KIDINS220, BICD1, ALPK1, KIF16B, HMGCR, TBX15, CDH13, BTNL2, SPRED2, PRKCB, CLEC2D, SLC22A2, ZNF490, CPAMD8, CDKAL1, CYP4A11, TMEM79, CR1, NALF1, PTPN11, RNF213, SIAE, SLC15A4, TNXB, GPR65, AHRR, AGPAT3, ELSPBP1, FBXO40, SCN5A, SHBG, TP53INP1, HLA-DQA1, MAD1L1, APOM, CCHCR1, PTPRJ, TCHHL1, FADS2, CRCP, LRP2, GCDH, NAA25, ADAMTS7, H1-6, CTNND2, MYO1F, HLA-DRA, TCF7L2, POLR1H, CR1L, DENND1A, HNF1A, NID1, TSBP1

Column: npjgenmed20166-s3.xls-trait_mRNA_FDR5__all_tab-Unnamed_4
Caption: Click here for additional data file
Genes (170): G6PC2, MOB3B, HNF1A, SMOC2, EXOC4, TMTC2, KIF16B, ATP2B1, NKX2-3, PLAG1, LSM1, AIRE, TP63, VAV2, ESR1, MICA, H1-6, PLCE1, MCM8, DYM, MBOAT1, IBSP, C11orf65, LIPA, WLS, THADA, PYGM, CDK6, UNC13C, THSD4, LCE3E, PIEZO2, BIN1, SMG6, MTHFR, CASR, NALF1, JMJD1C, CREB5, C1orf141, PNPLA3, CPAMD8, MEIS1, DCDC2C, SLC15A4, IL18RAP, DNAJC27, TNC, TNR, DOCK7, SF1, CSTA, CR1, PTCH1, DRD2, SLC6A13, NOS1AP, PRKCB, ATP13A2, PTPRN2, KIF5A, SCARB1, NBPF3, MADD, PCGF3, PLA2G7, FRMD4A, RORA, CLCN6, CCHCR1, TKT, COL5A1, CYP2C19, PSORS1C1, GALNT2, PTPN11, CNTN4, PLXDC2, ITLN1, AHRR, BTNL2, SHBG, TNXB, MAST4, STK32B, ZKSCAN3, PDE3A, NAA25, SPRED2, RNF213, TSBP1, ITGA1, ADCY5, GLIS3, TMEM79, FCGR2A, TMEM258, CD33, FSTL4, CLEC16A, CACNA2D1, DIPK1A, EFNA5, ZFAT, AK8, CDKN2A, LIPC, FBXO40, NT5DC3, TRIM26, HLA-DRA, DUSP14, PSKH1, SLC17A4, SKAP2, C12orf43, POLR1H, SUPT3H, PAX5, FADS2, MAD1L1, WDR41, KNG1, ZNF483, DNAH12, GPC5, BLTP1, CR1L, BMP6, CDH13, KATNAL2, IFI27L1, APOM, MTF1, FADS1, SYN3, ATXN2, EPS15L1, CCDC91, RERE, VPS13C, IL23R, MERTK, PUS10, DPY19L3, CBS, PPP2R2B, STAT3, SLC67A1, TMPRSS6, HUNK, CYP2C8, MYO1B, GOSR2, CLEC2D, NCKAP5, MICB, ITGAX, HLA-DQA1, MYRF, ZFHX3, DNAJC6, OCM2, SHROOM3, TBL2, CTNND2, SLC14A2, MSH5, CLU, NOTCH4

Column: npjgenmed20166-s3.xls-trait_mRNA_FDR5__all_tab-Unnamed_5
Caption: Click here for additional data file
Genes (165): CREB5, PDE3A, LAMP3, PRKCB, PAPPA, CLU, SUPT3H, MTHFR, QSOX2, KIF16B, PTCH1, S100B, SLC15A4, MICB, GLIS3, ZFHX3, MERTK, PCGF3, SPRED2, CHRNB4, MAST4, EFR3B, ATP2B1, CACNB2, NR1H3, HDAC5, WLS, FAR2, THADA, DIPK1A, GALNT13, HLA-DRA, ADAMTS7, NCKAP5, POC5, SCARB1, MOB3B, SMG6, CR1, KIF5A, CLEC2D, PTPRN2, PSMB8, TTC39B, ATP8B1, ZKSCAN3, TKT, RNF213, GPC5, TNRC6B, EPS15L1, FRMD4A, MAD1L1, GALNT2, WSCD2, ERBB3, NAA25, LIPC, SHBG, BMP6, HNF1A, ACSM1, IL2RA, IL23R, SKAP2, UBASH3A, ZFAT, APOM, SLC67A1, VAV2, FSTL4, CNTN4, EHBP1, CDH13, MUC1, DPY19L3, FUT6, NOL4, POLR1H, H1-6, CTSH, NOTCH4, LUZP2, PPP2R2B, JMJD1C, AIRE, SH2B3, PML, FBXO40, ITGAX, BBX, ATXN2, ZNF101, CTNNA3, GIT1, NT5DC3, STAT3, FADS2, SLC15A2, MSH5, ESR1, PUS10, SF1, MTF1, RELN, CRACR2A, IFI27L1, CCHCR1, IL33R, PYGM, ITLN1, IL16, CBS, COL5A1, CLEC16A, NBPF3, NALF1, SYN3, SLC12A7, EDEM2, HLA-DQA1, SCN5A, TBX2, SLC7A6, ABO, CPAMD8, SLC17A4, CDKN2A, CR1L, TBX15, ZC3H12C, ITGAM, WDR12, GOSR2, BAG6, DGKD, PTPN11, PISD, PNPLA3, ST3GAL3, LRP2, RYBP, FAM13A, TSBP1, MEIS1, NID1, PLCE1, ABHD12, TNXB, TRIM26, PSORS1C1, ABCB11, SOX6, SACM1L, USP40, NUTF2, PAX5, VPS13C, UNC13C, POLR2A, MCM8, RORA, CTNND2, BTNL2, TMPRSS6

Column: npjgenmed20166-s3.xls-trait_mRNA_FDR5__all_tab-Unnamed_8
Caption: Click here for additional data file
Genes (771): KDM6B, ZNF747, TAX1BP1, ANAPC5, MTERF3, RAB10, MOB1A, ARB2A, PLA2G4B, CBLB, RALA, F8A2, TMOD2, KRTAP5-8, MPHOSPH10, CHTF18, ARFGAP3, EEF1A1, PPAT, ZNF746, PDCD5, DCAF17, PITPNA, GSTM1, PGLYRP4, CREB5, ASCC3, EFNA5, VPS13A, ZNF827, TIMM23, F8A1, RPS8, KYAT3, CDC26, BPTF, HPDL, LHPP, TIPIN, NCDN, PACRGL, KAT6B, AIP, HUWE1, RAD23A, TTL, SGSM3, ZC3HAV1L, MT-CO3, PGAP6, ZNF469, RALY, ZNF682, MRFAP1, LIMD2, MEPCE, TWF2, H3C12, RNF214, SLC25A37, TRAF5, ANGEL2, CD58, PXN, H2AC13, H3C2, PALB2, CCNT2, MED27, CATSPERQ, GRM5, TGS1, SRBD1, R3HDM1, ATP2B4, GRAMD1B, HIVEP1, EIF4B, USP32, P4HA2, DHRS4L2, TRPV6, ADIRF, ARFGEF1, HLA-DQA1, NBPF3, HYPK, ADORA2A, DYM, RABEP1, NTNG1, CHKB, RBM41, WNK1, DENND1A, EHBP1, RBM6, MRPL45, ZNHIT6, HMBOX1, CLEC2D, CRBN, ZNF654, DDX52, FLVCR1, SART1, AKIRIN1, UBLCP1, GTF2H1, DTD2, H1-10, SLC24A1, TUBB2B, GTF3A, FBXW10B, RIN1, STUB1, CDIN1, NUDT3, SNX13, DHX36, ZFP36L2, CDC50A, ZNF749, CTSD, USP34, INVS, H3-3A, SHPK, H3-3B, TMEM168, BTAF1, TNFSF11, TYW2, MYCBP2, GTF3C3, H4C12, COQ8A, KRTAP5-4, ZNF784, LAMP1, ARHGEF3, CLPTM1L, CEPT1, CYTH2, PTMA, SERINC4, CORO7, MDN1, TRPV2, ZBTB14, PPIL4, ISOC2, NCBP3, SARAF, TLN1, KIAA1586, ZNF324B, ATL2, FBXO46, ANKRD26, ZNF26, CCNY, NAP1L1, ETFDH, NIPSNAP2, SLC26A6, GDF1, PNISR, PIGB, ZNF562, HLA-DPA1, STK35, SLC25A32, STAG3, GFM1, JMJD4, UGT2B17, MZT2A, ZMYND8, NCOA6, TBC1D2B, NSD3, TBC1D5, DDX46, PDXK, TRIB1, CD81, H2AC17, TMEM209, CHD2, SLC34A1, ZC3H13, EEA1, ANP32A, UVRAG, ZKSCAN5, GTF2F1, MX2, TAMM41, CCHCR1, STK17A, UNC50, SPRR1B, H4C9, CPNE1, PABIR3, AK4, ANKRD13C, ARHGEF5, SEC24B, RFK, PNRC1, RANBP9, TLR9, ALG10B, KBTBD6, TBC1D8, TRAPPC1, SRFBP1, TRMT5, ALG13, HSPB2, RALGAPA1, EBNA1BP2, PTPN9, TUBB2A, KRABD4, AGO3, HLA-DRB4, CAMK2G, MICB, SYT17, SPRR1A, UBE2M, RBMX, TP53BP1, CD80, MTFMT, RCC2, PSME4, KBTBD7, ATAD1, UBAP2L, TTC1, ENO1, KMT2C, COMTD1, SLC17A9, DST, PVRIG, GARRE1, WDR27, ASRGL1, CBX7, MNDA, DGKZ, LRBA, BOD1L1, MLLT6, TBC1D10A, CDC73, GLO1, H3C6, BMP8A, ELL3, PPCS, BPHL, DKC1, H4C11, MRPS15, ASXL2, H4C3, BASP1, SLC7A6, DAP3, HVCN1, HYAL3, TIMM9, DHRS13, ZNF783, BTN3A3, H4C6, SNX8, PURB, UBR4, ITIH4, BIRC6, LY86, CTSH, ZMYM2, WDR3, AACS, LDB1, DMXL2, MZT2B, EP300, KYAT1, RNF32, RBM5, NCF2, GOLGB1, UPF3B, DDX19A, NFAT5, PITPNM1, CSNK1A1, STK10, SLC10A3, DRAP1, TAOK1, TLE5, KRT19, MORF4L1, KMT2A, UGT2B15, JAK3, BACC1, SDAD1, PIKFYVE, CHCHD6, RILPL1, ZNF395, KLK4, ZNF506, CEP170, APEX1, PPP4R3B, SPTY2D1, SMAP2, FBXL18, LTB4R, SNX25, RALGAPB, SERTAD2, NOL6, FXR1, GPBP1L1, H4C2, CSNK1G3, MAP2K2, ATG7, UPRT, BZW1, DCTN1, RELCH, AMT, PRDM1, PSMB10, INTS12, ZNF585A, DOCK11, HLA-DQA2, PPP4R1, ENG, DHX29, NAPRT, PDPK1, NUFIP2, ZCCHC7, H2BC15, TBC1D7, SMARCAD1, SCMH1, RFX5, FTH1, NOP58, RAD51C, H4C14, PHF20, CHEK2, PUSL1, RPS19BP1, TCF19, PNN, H3C10, H3C7, H4C8, RNF115, BMP8B, BCAS3, SF3B1, FRMD8, FBRS, RPL5, SLC5A3, KIF5B, ZNF638, SLC4A5, PLEKHM1, UGDH, ALG10, MACF1, ERCC6L2, URI1, AGO1, RNF10, SLC4A2, NDRG3, RIOK1, SETD2, TRIO, ANKRD36B, H4C16, FBXO16, SERINC1, PRB4, HLA-DRB1, ZNF669, PRH1, NF1, ZNF32, STX7, CSDE1, HLA-DRB3, HSD17B7, RFX7, ATXN2, PPP2CA, NSMCE1, ACO2, EPOR, CBL, FKBP5, DNAJC18, ZNF688, TSEN15, HLA-DQB2, GNL3, HDAC2, SCLT1, RABGAP1, RARS2, HACL1, PIAS2, UBE3C, ARAP2, TOMM22, SLC25A12, DMAC1, LRRC8B, DIS3L, ACACA, H3C4, NLE1, ZFPM1, MT1H, CARHSP1, UBA3, MAP3K7, XKR8, SAFB2, NEMF, TMEM259, SMG1, SNAPC3, HECTD4, XPC, KIAA0586, CREG1, LY6G5B, UBE2D1, ZNF410, RNASE4, ANG, IDS, TNPO3, SLAIN2, TTC17, CIAO2A, NCOR1, EOGT, YY1, SPG11, PRPF39, FASTKD4, TMEM260, HBS1L, RAD50, PRP4K, INSL3, RPL27A, MICA, UCK1, TOMM20, CAPN3, PMS1, RPL23A, MREG, CNOT6, MARF1, SOCS3, HNRNPUL1, HAGHL, NBPF1, MRPS6, TASOR, TUBA4A, TULP4, NRBP1, TMEM88, EDARADD, UTRN, CPT1B, PDE8A, ZNF121, MIB2, KCTD18, BRICD5, LRRFIP1, LRRC24, SRSF6, H4C13, RYR3, CARNMT1, SLC15A3, ZNF93, MTR, MFN1, UBP1, TELO2, IKZF2, SLMAP, DMKN, HAVCR2, NR6A1, MT1HL1, TMED2, CHST11, MAD1L1, HLA-DRB5, AKAP11, ZNF584, PHF12, ESPN, KPNA4, FBXL6, BCAR1, H3C8, TYK2, ACSL1, TXNDC9, ZMYM4, RPRD1B, BTN3A2, PALM2AKAP2, PPP3CA, ZC3H6, SETDB1, PSMD4, ABI2, RAB5A, SUDS3, AGTPBP1, DUS1L, TOMM70, DIAPH2, PPP1R12C, SSB, DHRS4, CSAD, BPNT2, SENP6, LPCAT1, MARK4, RFTN1, NICN1, HLA-B, DDX10, DENND4C, MTIF2, SMARCA5, DYRK1A, H2AC11, ALPG, HSP90B1, H2AC16, CCT8L2, EPN2, NPAT, INPP1, ICAM2, C9orf78, PTP4A3, TMEM67, GOLGA8B, CDC42BPG, SMIM14, PIBF1, LACTB2, KIF2A, GSK3B, UBA6, RAB8B, H4C1, ZNF90, PARP15, RNF20, LTV1, GCC2, ATF4, PPIP5K1, MLH3, HLA-C, RNASE2, ERAP2, KMT2D, USP9Y, PHF21A, CASD1, RAPGEF2, HLA-DQB1, SELENOH, CDH1, DIP2B, MCCC2, DDX19B, RNF168, NOP56, CELSR3, TARBP1, PIGZ, CSNK2B, LARP4, ARID3B, C11orf52, GOLGA8A, DDX54, TOR1AIP2, TRIM33, ZNF236, RGL3, CLCN2, H4C4, GBA1, FYTTD1, NFATC1, SAFB, PRH2, H4C15, MBP, LRRC28, ADSS2, ARHGAP12, PIERCE2, RPS4Y1, LIPG, PTCD3, TPRG1L, SERGEF, ZNF266, BCORL1, NR2F6, TRIM16, TSC22D2, DDR2, TRPV1, ZSCAN9, THOC2, TNFSF4, MT-ATP6, IL17RC, POLM, SRPK1, PLEKHA7, NIT2, KIZ, NECAP1, ZNF514, NDUFA10, H3C1, NPM1, BLMH, F8A3, LUC7L, ARRDC3, SFR1, LCOR, GUK1, UTP25, ATM, ARID5A, TPM3, ALPP, C21orf58, GOLIM4, KRTAP5-3, ELOVL5, SPECC1L, PPP1R12A, RBM12, PILRB, CTTNBP2NL, HMGCS1, AREL1, SPTAN1, ZNF785, CPLANE1, DES, TTC23, TMEM147, CEP350, FECH, C19orf53, VPS13C, KIAA0319L, ANAPC2, SLC19A1, ELMOD2, PRPF40A, PRKAB1, EIF3K, PRR4, CYB5R3, AMD1, KLHL9, CLINT1, WDR36, BRD8, OGFR, TRMT10B, COL18A1, MT-ATP8, KPNA3, NRAS, REPS1, ETAA1, PRPF6, ZFP90, CTRL, FARSB, PLEKHB2, HMGCR, SRA1, SRR, CHD9, FAM20B, ZNF699, MDH2, TTC19, PITPNB, SSU72, LATS1, BAG2, H4C5, SNRNP35, H3C3, TTPAL, ENTPD1, OXCT2, H2AC14, CACYBP, RNASEK, WRN, F11R, H2AC15, KPNB1, GANC, CRACR2A, SNRNP70, ZNF585B, ZNF248, TMOD3, CYP27A1, GNPDA2, LTB4R2, H3C11, LONRF1, MLLT10, GFM2, CEP89
